Paper: PMC9532393 (part 4 of 5)
Source: Rummagene, which extracts columns of genes from supplementary tables. Genes are given as human symbols even where the study used another organism, and not in the table's order.

Column: 41467_2022_33558_MOESM6_ESM.xlsx-Monocyte-Macrophage-Bivalent_to_Repress
Caption: cells during differentiation and infection (Fig. 1f and Supplementary Fig. 1g and Supplementary Data **3**)  Supplementary Dataset 3
Genes (112): ABCC8, ADCYAP1, AIF1L, ALKAL2, AMER3, ANKS1B, ARHGAP40, ARHGEF4, AVP, B3GAT1, BMPR1B, C1QTNF1, C1orf94, CALCR, CALY, CCDC172, CCKBR, CDC42EP5, CHAT, CHGA, CHST4, CLDN1, CLDN16, CNFN, CR2, CRHBP, CSMD2, CTNND2, CYP11B1, DAAM2, DEFA1B, DLG3, DLGAP4, DLL3, DPYSL3, EHF, EIF4E1B, ENPP5, ENTREP2, FAM149A, FBLIM1, FBLN1, FBXL16, FGF8, FOXI3, GABRD, GATA4, GATA5, GCGR, GDA, GLB1L3, GNG2, GRID2IP, HBA2, HOXB2, HOXC10, KCNK3, KIF1A, KSR2, LAYN, LMF1, MAMDC2, MCF2L, MCF2L2, MECOM, NDRG4, NHLH2, NMU, NPAS3, NR4A3, NRXN2, NTM, OSBP2, PAX3, PCDH1, PDE2A, PLAC9, PLD5, PRDM12, PRDM16, PROX1, PRSS51, RFX4, RHOBTB1, RNF220, RORA, SDK2, SGCZ, SHH, SLC25A48, SLC30A10, SLC32A1, SLC38A3, SLC6A2, SLC8A2, SMOC1, SNCB, SORCS2, SOX8, SRRM3, ST8SIA2, STC1, SYNDIG1L, SYT2, TCF21, THY1, TJP1, TMEM63C, TTLL6, UNC80, WNT16, WNT7A

Column: 41467_2022_33558_MOESM6_ESM.xlsx-Monocyte-Macrophage-Unnamed_13
Caption: cells during differentiation and infection (Fig. 1f and Supplementary Fig. 1g and Supplementary Data **3**)  Supplementary Dataset 3
Genes (116): ABCC8, ADCYAP1, AIF1L, ALKAL2, AMER3, ANKS1B, ARHGAP40, ARHGEF4, AVP, B3GAT1, BMPR1B, C1QTNF1, C1orf94, CALCR, CALY, CCDC172, CCKBR, CDC42EP5, CHAT, CHGA, CHST4, CLDN1, CLDN16, CNFN, CR2, CRHBP, CSMD2, CTNND2, CYP11B1, DAAM2, DEFA1B, DLG3, DLGAP4, DLL3, DPYSL3, EHF, EIF4E1B, ENPP5, ENTREP2, FAM149A, FBLIM1, FBLN1, FBXL16, FGF8, FOXI3, GABRD, GABRQ, GATA4, GATA5, GCGR, GDA, GLB1L3, GNG2, GRID2IP, HBA2, HOXB2, HOXC10, KCNK3, KIF1A, KSR2, LAYN, LMF1, MAMDC2, MCF2L, MCF2L2, MECOM, NDRG4, NHLH2, NMU, NPAS3, NR4A3, NRXN2, NTM, OSBP2, PAX3, PCDH1, PDE2A, PLAC9, PLD5, PRDM12, PRDM16, PROX1, PRR21, PRSS51, RFX4, RHOBTB1, RNF220, RORA, SDK2, SGCZ, SHH, SLC25A48, SLC30A10, SLC32A1, SLC38A3, SLC6A2, SLC8A2, SMOC1, SNCB, SORCS2, SOX8, SPON1, SRRM3, ST8SIA2, STC1, SYNDIG1L, SYT2, TCF21, THY1, TJP1, TMEM63C, TNRC6A, TTLL6, UNC80, WNT16, WNT7A

Column: 41467_2022_33558_MOESM6_ESM.xlsx-Monocyte-Macrophage-Active_to_Bivalent
Caption: cells during differentiation and infection (Fig. 1f and Supplementary Fig. 1g and Supplementary Data **3**)  Supplementary Dataset 3
Genes (477): ABCG4, ABLIM2, ABTB2, ACKR2, ACSL6, ADAMTS19, ADGRB2, ADGRG2, ADORA2A, ADRA1B, ADRA1D, ADRA2C, AJAP1, AK2, AK4, AKAP13, ALKAL1, ALOX12B, AMDHD1, AMIGO1, ANKRD18A, ANKRD18B, ANKRD27, ANKRD33B, ANKS1B, ARAP2, ARHGAP20, ARHGAP44, ARHGEF3, ARL4C, ARVCF, ASIC1, ATP1A3, AZIN2, BCL9, BEGAIN, BHLHE22, BMP4, BMP6, BMP8A, BSN, C11orf87, C11orf96, C1QL1, C1orf115, C1orf56, C2CD4C, C7orf57, CACNA1D, CACNB3, CADM1, CAMKV, CAMSAP3, CARMIL2, CAV1, CBX8, CCDC183, CCDC38, CCM2L, CDC37, CDH23, CELF6, CELSR2, CFAP77, CFAP97, CFL1, CKAP4, CLEC2L, CLMB, CLPSL2, CMBL, CNGA1, CNN3, COBLL1, COL12A1, COL13A1, COL26A1, COPZ1, CORO2B, CPXM1, CRACDL, CREG2, CRHR1, CRISPLD2, CRYBG1, CSPG5, CTNNA2, CUX2, CXADR, CXCL12, CXXC4, CYB5R2, CYFIP2, CYP1A1, CYP26A1, CYP26B1, DAB2IP, DAPK2, DDAH1, DEF8, DLL1, DLL4, DMPK, DMRT3, DMTN, DMWD, DNAAF6, DOC2A, DOC2B, DOCK9, DUSP8, DUSP9, EBF4, ECE1, EDN1, EFNA2, EFNA3, EFNB2, EGR3, EGR4, ELFN2, EMP2, EN2, ENHO, ENO2, ENOX1, ENTREP1, EPB41L1, EPHA2, EPHB4, EPHB6, EPS8L2, ETNK2, ETV4, EXT1, F12, F2R, FAM120B, FAM131C, FAM167A, FAM171A2, FAM47E, FAM47E-STBD1, FASTKD2, FBP1, FBXO17, FBXO27, FCRLB, FGD4, FGF13, FGFR3, FHDC1, FHOD1, FHOD3, FIBCD1, FIMP1, FOXN4, FRMD3, FRMD6, FRMPD4, FRS3, FSTL3, FZD3, GABBR2, GALNT12, GAS6, GASK1A, GATA6, GCLC, GCOM1, GGN, GHR, GLI1, GLIS2, GMDS, GNA11, GNAI2, GON4L, GPC1, GPC2, GPR137B, GPR162, GRIN3B, GRK6, GRM4, GRTP1, GSTM3, HAPLN3, HBM, HCN2, HECW1, HES5, HES7, HEY2, HHIP, HIC1, HIGD1A, HS3ST5, HS6ST2, HS6ST3, HSD11B2, HTR1B, IFFO2, IGF1R, IGFL4, IL17RD, INHBB, INSM2, IRS4, IRX6, ISM2, ITGA9, ITGB8, ITM2C, KANK3, KBTBD11, KCNA3, KCNF1, KCNH3, KCNIP3, KCNK13, KCNK15, KCNQ4, KCTD1, KDELR1, KIF13A, KIRREL2, KIT, KLC4, KLHL25, KREMEN2, L1CAM, LAMP3, LHX4, LIF, LINC02210-CRHR1, LINGO3, LKAAEAR1, LMF1, LMO1, LMTK1, LMTK3, LMX1B, LONRF3, LRRC23, LRRC32, LRRC73, LY6E, LYNX1, LZTS1, MAFA, MAP3K12, MAPK10, MC5R, MDH1B, MED12L, MET, METRNL, MFGE8, MGLL, MID1, MLLT3, MMP11, MOXD1, MTCL1, MTERF2, MYCL, MYZAP, NANOS3, NAV2, NDRG2, NDST1, NECTIN1, NEFH, NEO1, NEURL1B, NEUROG1, NFE2, NFIB, NHLRC1, NHSL2, NIM1K, NIPAL1, NKD2, NKX2-4, NLRP1, NOL4L, NOS1AP, NOTUM, NPAS2, NPAS3, NPPC, NPR3, NR3C2, NR4A3, NR6A1, NRG3, NRL, NRN1, NTNG2, NUDT10, NUP62CL, NWD2, OCA2, OLIG1, ONECUT1, OPRL1, OVOL2, OXTR, PACSIN3, PAM, PARD3, PCSK5, PDE10A, PDE4A, PDLIM1, PDLIM2, PDZRN4, PEG10, PFKFB2, PGR, PHOSPHO1, PITX3, PLEKHG3, PLXDC1, PLXND1, POLR1C, POLR2M, POPDC3, POU3F2, POU4F2, PPP1R2, PPT2, PRDM8, PRKCZ, PRR5L, PRR7, PRRT1, PRSS56, PRTFDC1, PRXL2B, PTCH1, PTGER2, PTGFRN, PTK7, PTPN13, PTPRN, PTPRU, PVALEF, PWWP3A, PXYLP1, PYGO1, RAB37, RAET1G, RAP1GAP, RARG, RASL10A, RAVER2, RBP7, RDH13, RETREG1, RGMA, RGS7BP, RGS9, RGS9BP, RIMS2, RIMS4, RIN3, ROBO3, RPRML, RSPO3, RTL5, RTN4RL1, RTN4RL2, SAMD11, SAMD14, SAMD3, SARS2, SAXO3, SCAMP5, SCARF2, SCML1, SCN4B, SCUBE1, SDC3, SEMA4C, SEMA4F, SEMA5B, SEMA6A, SEMA6C, SEPTIN8, SGCE, SHANK3, SHISAL2B, SLC12A9, SLC16A10, SLC35F3, SLC45A1, SLC9A5, SMARCA1, SMARCD3, SNX25, SNX32, SOCS2, SORT1, SOX13, SOX21, SPATA13, SPINT1, SPMAP2L, SPRED3, SPRY4, SPTBN1, SPTBN4, ST14, ST6GALNAC2, ST8SIA6, STAG3, STAMBPL1, STBD1, STON1, STON1-GTF2A1L, STOX2, SULF2, SVEP1, SVIL, SYNE2, SYT11, TANGO2, TARBP2, TBC1D30, TBC1D4, TBX1, TBX21, TENM3, TGFB2, TJP2, TLX1, TMC5, TMEM145, TMEM200A, TMEM253, TMEM47, TMEM74, TMEM92, TNFRSF13C, TNFSF11, TNNT1, TPBGL, TPPP2, TRIM7, TRIO, TRPC1, TSLP, TSNARE1, TSPAN2, TUBB3, TXNRD3, UBASH3B, ULBP2, VSIG10L, VSTM4, WDR24, WHRN, WLS, WNK2, WNT11, WNT2B, WNT5B, WNT7B, WTIP, XKR4, YOD1, ZCCHC12, ZNF219, ZNF423, ZNF827

Column: 41467_2022_33558_MOESM6_ESM.xlsx-Monocyte-Macrophage-Unnamed_17
Caption: cells during differentiation and infection (Fig. 1f and Supplementary Fig. 1g and Supplementary Data **3**)  Supplementary Dataset 3
Genes (476): AATF, ABCG4, ABLIM2, ABTB2, ACKR2, ACSL6, ADAMTS19, ADGRB2, ADGRG2, ADORA2A, ADRA1B, ADRA1D, ADRA2C, AJAP1, AK2, AK4, AKAP13, ALKAL1, ALOX12B, AMDHD1, AMIGO1, ANKRD18A, ANKRD18B, ANKRD27, ANKRD33B, ANKS1B, ARAP2, ARHGAP20, ARHGAP44, ARHGEF3, ARL4C, ARVCF, ASIC1, ATP1A3, BCL9, BEGAIN, BHLHE22, BMP4, BMP6, BMP8A, BSN, C11orf87, C11orf96, C1QL1, C1orf115, C1orf56, C2CD4C, C7orf57, CACNA1D, CACNB3, CADM1, CAMKV, CAMSAP3, CARMIL2, CAV1, CBX8, CCDC183, CCDC38, CCM2L, CDC37, CDH23, CELF6, CELSR2, CFAP77, CFAP97, CFL1, CKAP4, CLEC2L, CLMB, CLPSL2, CMBL, CNGA1, CNN3, COBLL1, COL12A1, COL13A1, COL26A1, COPZ1, CORO2B, CPXM1, CRACDL, CREG2, CRHR1, CRISPLD2, CSPG5, CTNNA2, CUX2, CXADR, CXCL12, CXXC4, CYB5R2, CYFIP2, CYP1A1, CYP26A1, CYP26B1, DAB2IP, DAPK2, DDAH1, DEF8, DLL1, DLL4, DMPK, DMRT3, DMTN, DMWD, DNAAF6, DOC2A, DOC2B, DOCK9, DUSP8, DUSP9, EBF4, ECE1, EDN1, EFNA2, EFNA3, EFNB2, EGR3, EGR4, ELFN2, EMP2, EN2, ENHO, ENO2, ENOX1, ENTREP1, EPB41L1, EPHA2, EPHB4, EPHB6, EPS8L2, ETNK2, ETV4, EXT1, F12, F2R, FAM120B, FAM131C, FAM167A, FAM171A2, FAM47E, FAM47E-STBD1, FASTKD2, FBP1, FBXO17, FBXO27, FCRLB, FGD4, FGF13, FGFR3, FHDC1, FHOD1, FHOD3, FIBCD1, FIMP1, FOXN4, FRMD3, FRMD6, FRMPD4, FRS3, FSTL3, FZD3, GABBR2, GALNT12, GAS6, GASK1A, GATA6, GCLC, GCOM1, GGN, GHR, GLI1, GLIS2, GMDS, GNA11, GNAI2, GON4L, GPC1, GPC2, GPR137B, GPR162, GRIN3B, GRK6, GRM4, GRTP1, GSTM3, HAPLN3, HBM, HCN2, HECW1, HES5, HES7, HEY2, HHIP, HIC1, HIGD1A, HS3ST5, HS6ST2, HS6ST3, HSD11B2, HTR1B, IFFO2, IGF1R, IGFL4, IL17RD, INHBB, INSM2, IRS4, IRX6, ISM2, ITGA9, ITGB8, ITM2C, KANK3, KBTBD11, KCNA3, KCNF1, KCNH3, KCNIP3, KCNK13, KCNK15, KCNQ4, KCTD1, KDELR1, KIF13A, KIRREL2, KIT, KLC4, KLHL25, KREMEN2, L1CAM, LAMP3, LHX4, LIF, LINGO3, LKAAEAR1, LMF1, LMO1, LMTK1, LMTK3, LMX1B, LONRF3, LRRC23, LRRC32, LRRC73, LY6E, LYNX1, LZTS1, MAFA, MAP3K12, MAPK10, MC5R, MDH1B, MED12L, MET, METRNL, MFGE8, MGLL, MID1, MLLT3, MMP11, MOXD1, MTCL1, MTERF2, MYCL, MYZAP, NANOS3, NAV2, NDRG2, NDST1, NECTIN1, NEFH, NEO1, NEURL1B, NEUROG1, NFE2, NFIB, NHLRC1, NHSL2, NIM1K, NIPAL1, NKD2, NKX2-4, NLRP1, NOL4L, NOS1AP, NOTUM, NPAS2, NPAS3, NPPC, NPR3, NR3C2, NR4A3, NR6A1, NRG3, NRL, NRN1, NTNG2, NUDT10, NUP62CL, NWD2, OCA2, OLIG1, ONECUT1, OPRL1, OVOL2, OXTR, PACSIN3, PAM, PARD3, PCSK5, PDE10A, PDE4A, PDLIM1, PDLIM2, PDZRN4, PEG10, PFKFB2, PGR, PHOSPHO1, PITX3, PLEKHG3, PLXDC1, PLXND1, POLR1C, POLR2M, POPDC3, POU3F2, POU4F2, PPP1R2, PPT2, PRDM8, PRICKLE4, PRKCZ, PRR5L, PRR7, PRRT1, PRSS56, PRTFDC1, PRXL2B, PTCH1, PTGER2, PTGFRN, PTK7, PTPN13, PTPRN, PTPRU, PVALEF, PXYLP1, PYGO1, RAB37, RAET1G, RAP1GAP, RARG, RASL10A, RAVER2, RBP7, RDH13, RETREG1, RGMA, RGS7BP, RGS9, RGS9BP, RIMS2, RIMS4, RIN3, ROBO3, RPRML, RSPO3, RTL5, RTN4RL1, RTN4RL2, SAMD11, SAMD14, SAMD3, SARS2, SAXO3, SCAMP5, SCARF2, SCML1, SCN4B, SCUBE1, SDC3, SEMA4C, SEMA4F, SEMA5B, SEMA6A, SEMA6C, SEPTIN8, SGCE, SHANK3, SHISAL2B, SLC12A9, SLC16A10, SLC35F3, SLC45A1, SLC9A5, SMARCA1, SMARCD3, SNX25, SNX32, SOCS2, SORT1, SOX13, SOX21, SPATA13, SPINT1, SPMAP2L, SPRED3, SPRY4, SPTBN1, SPTBN4, SRCIN1, ST14, ST6GALNAC2, ST8SIA6, STAG3, STAMBPL1, STON1, STON1-GTF2A1L, STOX2, SULF2, SVEP1, SVIL, SYNE2, SYT11, TANGO2, TARBP2, TBC1D30, TBC1D4, TBX1, TBX21, TENM3, TGFB2, TJP2, TLX1, TMC5, TMEM145, TMEM200A, TMEM253, TMEM47, TMEM74, TMEM92, TNFRSF13C, TNFSF11, TNNT1, TPBGL, TPPP2, TRIM7, TRIO, TRPC1, TSLP, TSNARE1, TSPAN2, TUBB3, TXNRD3, UBASH3B, ULBP2, VSIG10L, VSTM4, WDR24, WHRN, WLS, WNK2, WNT11, WNT2B, WNT5B, WNT7B, WTIP, XKR4, XKR5, YOD1, ZCCHC12, ZNF219, ZNF423, ZNF827

Column: 41467_2022_33558_MOESM6_ESM.xlsx-Monocyte-Macrophage-Active_to_Repress
Caption: cells during differentiation and infection (Fig. 1f and Supplementary Fig. 1g and Supplementary Data **3**)  Supplementary Dataset 3
Genes (181): ABR, ADGRB3, ADRB3, AFF3, AGRN, AHCY, AIF1, ALDH7A1, ALPK3, APAF1, AQP6, ARHGDIG, ATF7IP, ATOH1, AXL, BEX5, C14orf39, C3orf62, CACNA1H, CACNA2D2, CACNB1, CAND2, CCDC57, CCR2, CD14, CD6, CDC50B, CEACAM21, CERKL, CES3, CHRFAM7A, CHST9, COBL, CPEB4, CREB3L1, CREB5, CSMD3, CST7, DEF8, DEPP1, DLG2, DLGAP1, DMTN, DNAH11, DNAH6, DNAJC6, DNMT3A, DOK7, DST, DUSP9, DUT, ERCC1, ERLIN1, ESPN, FAM162B, FBLN7, FBXO2, FGF21, FNDC11, FOXK2, FUT1, GCNT2, GIMAP1, GPR55, GSN, HFE, HTR2C, IGDCC4, IMPG1, INPP5J, KCNIP1, KCNJ8, KDR, LARGE2, LDHD, LRAT, MAGED1, MAP1LC3C, MAP3K15, MARK4, MDK, MFAP4, MFSD11, MIXL1, MS4A3, MS4A4E, MS4A6A, MTARC2, MX2, MYB, MYH14, NCOR2, NETO1, NEUROD1, NFAM1, NFATC1, NFKB2, NKX6-3, NR2F2, NXPE3, P2RX6, PAOX, PCDH17, PCDHB8, PDE11A, PEX11G, PFN2, PLAC8, PLB1, PLBD1, PLEKHG5, POLD1, POU2F1, PPP1R13L, PRKACA, PRKCH, PRRX2, PRSS27, PRSS35, PRSS36, PRTN3, PTCH1, PTCHD4, RASA4, RASGRP4, RASSF2, RBMS2, RBPJ, RBPMS, RHBDF2, RIPOR3, RPL10, RSPH4A, S100P, SAMD12, SAXO5, SBSPON, SCAND3, SCARF1, SCUBE2, SELPLG, SEMA3F, SEMA4A, SENP6, SERBP1, SETD7, SF3B3, SHF, SIPA1L3, SIRPB2, SKI, SLA, SLC6A15, SMO, SMOX, SPIB, SPINT2, STAC3, SVOP, SYN1, SYT4, TACC1, TACR2, TAMALIN, TFR2, TIFAB, TJP3, TNFRSF10C, TRPV3, TTBK1, USH1C, USP30, USP4, UTF1, WDR49, WNT10A, XKRX, ZNF195, ZNF385A, ZNF426, ZNF763

Column: 41467_2022_33558_MOESM6_ESM.xlsx-Monocyte-Macrophage-Unnamed_21
Caption: cells during differentiation and infection (Fig. 1f and Supplementary Fig. 1g and Supplementary Data **3**)  Supplementary Dataset 3
Genes (184): ABR, ADGRB3, ADRB3, AFF3, AGRN, AHCY, AIF1, ALDH7A1, ALPK3, APAF1, AQP6, ARHGDIG, ATF7IP, ATOH1, AXL, BEX5, C14orf39, C3orf62, CACNA1H, CACNA2D2, CACNB1, CAND2, CCDC57, CCL3L3, CCR2, CD14, CD6, CDC50B, CEACAM21, CERKL, CES3, CHRFAM7A, CHST9, COBL, CPEB4, CREB3L1, CREB5, CSMD3, CST7, CYB561D2, DEF8, DEPP1, DLG2, DLGAP1, DMTN, DNAH11, DNAH6, DNAJC6, DNMT3A, DOK7, DST, DUSP9, DUT, ERCC1, ERLIN1, ESPN, FAM162B, FBLN7, FBXO2, FGF21, FNDC11, FOXK2, FUT1, GCNT2, GIMAP1, GPR55, GSN, HFE, HTR2C, IGDCC4, IMPG1, INPP5J, KCNIP1, KCNJ8, KDR, LARGE2, LDHD, LRAT, MAGED1, MAP1LC3C, MAP3K15, MARK4, MDK, MFAP4, MFSD11, MIXL1, MS4A3, MS4A4E, MS4A6A, MTARC2, MX2, MYB, MYH14, NCOR2, NETO1, NEUROD1, NFAM1, NFATC1, NFKB2, NKX6-3, NR2F2, NXPE3, P2RX6, PAOX, PCDH17, PCDHB8, PDE11A, PEX11G, PFN2, PLAC8, PLB1, PLBD1, PLEKHG5, POLD1, POU2F1, PPP1R13L, PRKACA, PRKCH, PRRX2, PRSS27, PRSS35, PRSS36, PRTN3, PTCH1, PTCHD4, RASA4, RASGRP4, RASSF2, RBMS2, RBPJ, RBPMS, RHBDF2, RIPOR3, RPL10, RSPH4A, S100P, SAMD12, SAXO5, SBSPON, SCAND3, SCARF1, SCUBE2, SELPLG, SEMA3F, SEMA4A, SENP6, SERBP1, SETD7, SF3B3, SHF, SIPA1L3, SIRPB2, SKI, SLA, SLC35E2B, SLC6A15, SMO, SMOX, SPIB, SPINT2, STAC3, SVOP, SYN1, SYT4, TACC1, TACR2, TAMALIN, TFR2, TIFAB, TJP3, TNFRSF10C, TRPV3, TTBK1, USH1C, USP30, USP4, UTF1, WDR49, WNT10A, XKRX, ZNF195, ZNF385A, ZNF426, ZNF763

Column: 41467_2022_33558_MOESM6_ESM.xlsx-Macrophage-M_tb_infection-Active_to_repress
Caption: cells during differentiation and infection (Fig. 1f and Supplementary Fig. 1g and Supplementary Data **3**)  Supplementary Dataset 3
Genes (590): ABCC1, ABHD16B, ACOT12, ACP3, ACRBP, ACTB, ACVR1C, ACVRL1, ACY3, ADAMTS17, ADAMTS4, ADAT3, ADGB, ADGRL2, AGAP2, AGT, AHNAK2, AJM1, AK1, AKAP13, AKAP7, ALG1L2, ALPK1, AMPD3, ANAPC2, ANKEF1, ANKRD45, ANKRD53, ANXA1, APOBEC3B, APOOL, ARAP1, AREG, ARHGAP33, ARHGAP4, ARHGAP45, ARHGAP6, ARHGEF10L, ARHGEF2, ARID3A, ARL17A, ARMCX5, ARPC2, ARSA, ASB2, ASGR1, ATAT1, ATG9B, ATP13A1, ATP6AP1, ATP6V1H, ATP7A, ATRX, AURKC, BCAP31, BCKDK, BEX1, BOLA3, BRINP3, BTBD2, BTC, BTK, BTN3A1, BTN3A2, BTN3A3, C11orf97, C17orf75, C19orf18, C21orf58, C5AR1, C5AR2, CACFD1, CACNA1E, CAMKK1, CAPN10, CATSPER1, CATSPERB, CATSPERG, CBARP, CBX3, CBX7, CCDC12, CCDC149, CCDC184, CCDC194, CCDC57, CCDC59, CCZ1, CD209, CD244, CD247, CDC34, CDC42EP2, CDK10, CDK16, CDK2, CDPF1, CES1, CHD4, CHD9, CHID1, CHM, CHODL, CHPF2, CLCN2, CLCN4, CLIP1, CLK3, CNN2, CNOT12, CNOT3, CNTRL, COL14A1, COL4A5, COL4A6, COL9A3, COPS7A, CORO1B, CORO6, COX20, CREB3L1, CRLF1, CRYM, CSK, CSTA, CSTF2, CTSG, CUEDC1, CXCR2, CXXC4, CYBA, CYSLTR1, CYTH1, CYTH2, DAND5, DBN1, DCLK1, DCTN4, DDHD1, DDX11, DENND1C, DERA, DHRS9, DHX58, DIP2C, DKKL1, DLG3, DOK4, DPH7, DRAXIN, DRC2, DRC7, DTX2, DUS3L, DYDC1, DYDC2, DYNLT3, EEF2, EGR2, EIF3C, ELAVL1, ELF1, EMP3, ENTR1, ERBB2, ERCC1, ERVMER34-1, ESRRA, ESX1, EVI2A, EXOC6, F2RL1, F2RL3, F8, FAAP100, FAH, FAM124B, FAM156B, FAR2, FARS2, FBXO46, FERMT3, FGF12, FIBCD1, FKBP15, FLT3LG, FNDC3B, FOXK1, FUNDC2, GABRA1, GABRB1, GAS7, GFUS, GGCT, GIPR, GNAI2, GP1BB, GPR162, GPR39, GPS1, GRAMD4, GRIA4, GRK2, GRM6, GSN, GSTM5, GTF2H2C, H4C3, HAL, HCRTR1, HDAC9, HDGF, HERC3, HGH1, HINT1, HM13, HMBS, HMGCL, HMGN5, HMSD, HNRNPA2B1, HOOK2, HPS4, HSD3B7, HSPA1A, HSPA1L, HSPD1, ICAM1, ICAM4, IFT172, IGSF1, IHO1, IL17RC, INHBE, INPP4B, INPPL1, INTS1, INTS11, IRF2, IRS1, ISLR2, ITGAL, ITGAM, ITGB1, ITGB1BP1, ITGB4, ITGB6, ITPRIP, IZUMO1, JPT2, KCNN2, KDM5C, KDM6B, KISS1R, KLF15, KLF8, KLK1, KLRG1, KRTAP5-11, LAIR1, LAMA2, LAMTOR1, LGMN, LGR5, LIMA1, LMO3, LOXHD1, LRP10, LRP3, LRRC25, LRRC45, LRRC4C, LSM7, LY86, LYRM4, LZTR1, M6PR, MAD2L2, MAGOHB, MAGT1, MAMSTR, MAP3K11, MAP3K6, MAP4K2, MAPKAP1, MAT2B, MBD6, MBP, MCEMP1, MCRIP2, MCTS1, MCTS2, MECP2, MEN1, MESP2, METTL27, MFNG, MGST1, MID1IP1, MIDEAS, MIER1, MKNK2, MLF1, MMP14, MORF4L2, MPP2, MPPED2, MRPL38, MRPL4, MTERF4, MYBPH, MYEOV, MYLK3, NAGS, NAPSA, NAT10, NDUFAF5, NDUFS2, NECAB2, NEDD9, NEK6, NF1, NFE2L1, NHERF2, NKX2-8, NLRP12, NOTCH3, NPY1R, NSRP1, NUB1, NUBP1, NUDT14, NUDT21, NUP214, NXT2, OBSCN, OBSL1, OSGEP, OVCH2, OXT, PACSIN3, PAK5, PAPLN, PARVG, PBX1, PC, PCDH10, PCDHA3, PCDHB13, PCDHGA12, PCP2, PDE4DIP, PDE7A, PDGFA, PGBD1, PHACTR3, PHF19, PIAS3, PIGQ, PIGY, PIK3R2, PIPOX, PIR, PKIA, PKMYT1, PLEC, PLEKHM1, PLEKHO1, PLOD3, PLPPR2, PLTP, PLXNB2, PMF1, PMF1-BGLAP, PNCK, POFUT2, POLR2E, POT1, PPFIA3, PPM1D, PPP1R1C, PPP1R9B, PPP2R5B, PRDM1, PRDX4, PROC, PRPF31, PRPF40B, PRR14, PRR22, PTCD3, PTGER1, PTGS1, PTPRE, PYY, RAB38, RAC2, RAD23A, RAD9A, RAPGEFL1, RASA4, RASGRP4, RBMS2, RGS1, RGS10, RGS14, RGS3, RHBDF2, RIC8A, RNASE2, RNF212, RNF40, RPGRIP1, RPL21, RPL27A, RPRM, RPS15A, RPS6, RPS6KA1, RRP1, RYR1, SACS, SATB1, SATB2, SBNO2, SCAMP4, SCIN, SCN4A, SDS, SEMA3G, SETD3, SFN, SH2D3C, SH3BGRL, SHARPIN, SHC1, SHISA5, SHLD1, SIGLEC6, SIRPB1, SKIC2, SLAMF8, SLC12A6, SLC12A8, SLC20A1, SLC20A2, SLC25A37, SLC29A1, SLC36A1, SLC39A11, SLC39A13, SLC3A2, SLC7A7, SLC7A8, SLITRK3, SMC2, SMC4, SMIM10, SMIM26, SMN1, SMN2, SNAI2, SPATA13, SPATS2L, SPEF1, SPINK2, SPNS3, SREBF1, SRSF5, ST13, ST3GAL1, ST3GAL2, ST6GALNAC4, STAP2, STARD10, STAT4, STEAP4, STK32C, STRN4, STXBP2, STYK1, SUN2, SURF1, SUSD3, TAOK3, TASL, TBC1D17, TBR1, TBX15, TCEAL9, TCEANC, TEAD2, TEKT4, TENT5B, TFE3, TFEC, TFR2, TGFBR3, TGM5, THG1L, TIAM1, TIMM8A, TMC4, TMEM129, TMEM144, TMEM191C, TMEM95, TNF, TNPO2, TNRC6B, TNS2, TOP1MT, TPM4, TRA2B, TRAF4, TRIM13, TRPV2, TSPAN31, TSPAN32, TSPAN6, TSPAN8, TXNRD1, UBR4, UNC13D, UTRN, VDR, VEGFB, VPS37B, WASHC1, WDR24, WDR38, WDR81, WDR90, WNT10B, XIAP, XPO1, ZBTB3, ZBTB38, ZFP37, ZFP90, ZFR, ZFTA, ZMYND8, ZNF12, ZNF132, ZNF155, ZNF17, ZNF195, ZNF205, ZNF215, ZNF254, ZNF260, ZNF30, ZNF311, ZNF317, ZNF415, ZNF43, ZNF439, ZNF490, ZNF528, ZNF540, ZNF544, ZNF547, ZNF559, ZNF567, ZNF577, ZNF585A, ZNF587, ZNF599, ZNF608, ZNF630, ZNF660, ZNF665, ZNF680, ZNF709, ZNF75A, ZNF773, ZNF783, ZNF789, ZNF814, ZNF846, ZNF852, ZNF888, ZNF98, ZSCAN18, ZSCAN2, ZSCAN23, ZSCAN26, ZSCAN31, ZYX

Column: 41467_2022_33558_MOESM6_ESM.xlsx-Macrophage-M_tb_infection-Unnamed_1
Caption: cells during differentiation and infection (Fig. 1f and Supplementary Fig. 1g and Supplementary Data **3**)  Supplementary Dataset 3
Genes (600): ABCC1, ABHD16B, ACOT12, ACP3, ACRBP, ACTB, ACVR1C, ACVRL1, ACY3, ADAMTS17, ADAMTS4, ADAT3, ADGB, ADGRL2, AGAP2, AGT, AHNAK2, AJM1, AK1, AKAP13, AKAP7, ALG1L2, ALPK1, AMPD3, ANAPC2, ANKEF1, ANKRD45, ANKRD53, ANXA1, APOBEC3B, APOOL, ARAP1, AREG, ARHGAP33, ARHGAP4, ARHGAP45, ARHGAP6, ARHGEF10L, ARHGEF2, ARID3A, ARL17A, ARMCX5, ARPC2, ARSA, ASB2, ASGR1, ATAT1, ATG9B, ATP13A1, ATP6AP1, ATP6V1H, ATP7A, ATRX, AURKC, BCAP31, BCKDK, BEX1, BOLA3, BRINP3, BTBD2, BTC, BTK, BTN3A1, BTN3A2, BTN3A3, C11orf97, C17orf75, C19orf18, C21orf58, C5AR1, C5AR2, CACFD1, CACNA1E, CAMKK1, CAPN10, CASTOR2, CATSPER1, CATSPERB, CATSPERG, CBARP, CBX3, CBX7, CCDC12, CCDC149, CCDC184, CCDC57, CCDC59, CCL5, CCZ1, CD209, CD244, CD247, CDC34, CDC42EP2, CDK10, CDK16, CDK2, CDPF1, CES1, CHD4, CHD9, CHID1, CHM, CHODL, CHPF2, CLCN2, CLCN4, CLIP1, CLK3, CNN2, CNOT12, CNOT3, CNTRL, COL14A1, COL4A5, COL4A6, COL9A3, COPS7A, CORO1B, CORO6, COX20, CREB3L1, CRLF1, CRYM, CSK, CSTA, CSTF2, CTSG, CUEDC1, CXCR2, CXXC4, CYBA, CYSLTR1, CYTH1, CYTH2, DAND5, DBN1, DCLK1, DCTN4, DDHD1, DDX11, DDX52, DENND1C, DERA, DHRS9, DHX58, DIP2C, DKKL1, DLG3, DOK4, DPH7, DRAXIN, DRC2, DRC7, DTX2, DUS3L, DYDC1, DYDC2, DYNLT3, EEF2, EGR2, EIF3C, ELAVL1, ELF1, EMP3, ENTR1, EPPK1, ERBB2, ERCC1, ERVMER34-1, ESRRA, ESX1, EVI2A, EXOC6, F2RL1, F2RL3, F8, F8A1, FAAP100, FAH, FAM124B, FAM156B, FAR2, FARS2, FBXO46, FERMT3, FGF12, FIBCD1, FKBP15, FLT3LG, FNDC3B, FOXK1, FUNDC2, GABRA1, GABRB1, GAS7, GFUS, GGCT, GIPR, GNAI2, GP1BB, GPR162, GPR39, GPS1, GRAMD4, GRIA4, GRK2, GRM6, GSN, GSTM5, GTF2H2C, H2AB1, H4C12, H4C3, H4C4, HAL, HCRTR1, HDAC9, HDGF, HERC3, HGH1, HINT1, HM13, HMBS, HMGCL, HMGN5, HMSD, HNRNPA2B1, HOOK2, HPS4, HSD3B7, HSPA1A, HSPA1L, HSPD1, ICAM1, ICAM4, IFT172, IGSF1, IHO1, IL17RC, INHBE, INPP4B, INPPL1, INTS1, INTS11, IRF2, IRS1, ISLR2, ITGAL, ITGAM, ITGB1, ITGB1BP1, ITGB4, ITGB6, ITPRIP, IZUMO1, KCNN2, KDM5C, KDM6B, KISS1R, KLF15, KLF8, KLK1, KLRG1, KRTAP5-11, LAIR1, LAMA2, LAMTOR1, LGMN, LGR5, LIMA1, LMO3, LOXHD1, LRP10, LRP3, LRRC25, LRRC45, LRRC4C, LSM7, LY86, LYRM4, LZTR1, M6PR, MAD2L2, MAGOHB, MAGT1, MAMSTR, MAP3K11, MAP3K6, MAP4K2, MAPKAP1, MAT2B, MBD6, MBP, MCEMP1, MCRIP2, MCTS1, MECP2, MEN1, MESP2, METTL27, MFNG, MGST1, MID1IP1, MIDEAS, MIER1, MKNK2, MLF1, MMP14, MORF4L2, MPP2, MPPED2, MRPL38, MRPL4, MRPL45, MTERF4, MYBPH, MYEOV, MYLK3, NAA60, NAGS, NAPSA, NAT10, NDUFAF5, NDUFS2, NECAB2, NEDD9, NEK6, NF1, NFE2L1, NHERF2, NKX2-8, NLRP12, NOMO2, NOTCH3, NPY1R, NSRP1, NUB1, NUBP1, NUDT14, NUDT21, NUP214, NXT2, OBSCN, OBSL1, OOSP1, OSGEP, OVCH2, OXT, PACSIN3, PAK5, PAPLN, PARVG, PBX1, PC, PCDH10, PCDHA3, PCDHB13, PCDHGA12, PCP2, PDE4DIP, PDE7A, PDGFA, PGBD1, PHACTR3, PHF19, PIAS3, PIGQ, PIGY, PIK3R2, PIPOX, PIR, PKIA, PKMYT1, PLEC, PLEKHM1, PLEKHO1, PLOD3, PLTP, PLXNB2, PMF1, PMF1-BGLAP, PNCK, POFUT2, POLR2E, POM121C, POT1, PPFIA3, PPM1D, PPP1R1C, PPP1R9B, PPP2R5B, PRDM1, PRDX4, PROC, PRPF31, PRPF40B, PRR14, PRR22, PTCD3, PTGER1, PTGS1, PTPRE, PYY, RAB38, RAC2, RAD23A, RAD9A, RAPGEFL1, RASA4, RASGRP4, RBMS2, RGS1, RGS10, RGS14, RGS3, RHBDF2, RIC8A, RIMBP3, RNASE2, RNF212, RNF40, RPGRIP1, RPL21, RPL27A, RPRM, RPS15A, RPS6, RPS6KA1, RPSA2, RRP1, RYR1, SACS, SATB1, SATB2, SBNO2, SCAMP4, SCIN, SCN4A, SDS, SEMA3G, SETD3, SFN, SH2D3C, SH3BGRL, SHARPIN, SHC1, SHISA5, SHLD1, SIGLEC6, SIRPB1, SKIC2, SLAMF8, SLC12A6, SLC12A8, SLC20A1, SLC20A2, SLC25A37, SLC25A53, SLC29A1, SLC36A1, SLC39A11, SLC39A13, SLC3A2, SLC7A7, SLC7A8, SLITRK3, SMC2, SMC4, SMIM10, SMIM26, SMN1, SMN2, SNAI2, SPATA13, SPATS2L, SPEF1, SPINK2, SPNS3, SREBF1, SRSF5, ST13, ST3GAL1, ST3GAL2, ST6GALNAC4, STAP2, STARD10, STAT4, STEAP4, STK32C, STRN4, STXBP2, STYK1, SUN2, SURF1, SUSD3, TAOK3, TASL, TBC1D17, TBR1, TBX15, TCEAL9, TCEANC, TEAD2, TEKT4, TENT5B, TFE3, TFEC, TFR2, TGFBR3, TGM5, THG1L, TIAM1, TIMM8A, TMC4, TMEM129, TMEM144, TMEM191C, TMEM95, TNF, TNPO2, TNRC6B, TNS2, TOP1MT, TPM4, TRA2B, TRAF4, TRIM13, TRPV2, TSPAN31, TSPAN32, TSPAN6, TSPAN8, TXNRD1, UBR4, UNC13D, UTRN, VDR, VEGFB, VPS37B, WDR24, WDR38, WDR81, WDR90, WNT10B, XIAP, XPO1, ZBTB3, ZBTB38, ZFP37, ZFP90, ZFR, ZFTA, ZMYND8, ZNF12, ZNF132, ZNF155, ZNF17, ZNF195, ZNF205, ZNF215, ZNF254, ZNF260, ZNF30, ZNF311, ZNF317, ZNF415, ZNF43, ZNF439, ZNF490, ZNF528, ZNF540, ZNF544, ZNF547, ZNF559, ZNF567, ZNF577, ZNF585A, ZNF587, ZNF599, ZNF608, ZNF630, ZNF660, ZNF665, ZNF680, ZNF709, ZNF75A, ZNF773, ZNF783, ZNF789, ZNF814, ZNF846, ZNF852, ZNF888, ZNF98, ZSCAN18, ZSCAN2, ZSCAN23, ZSCAN31, ZYX

Column: 41467_2022_33558_MOESM6_ESM.xlsx-Macrophage-M_tb_infection-Active_to_Bivalent
Caption: cells during differentiation and infection (Fig. 1f and Supplementary Fig. 1g and Supplementary Data **3**)  Supplementary Dataset 3
Genes (119): ADAMTS1, ADAMTS5, ALDH1A3, ALOX5, ANO7, ANTXR1, ARHGEF40, ARK2C, ASCL1, ATP5MC2, BRD3, C12orf42, C2CD4A, C6orf141, CABLES1, CBLN1, CCN1, CHCHD7, CHRM3, CNIH3, CNTN4, COCH, COL4A3, COL4A4, COLGALT2, CPNE5, CPVL, CTNNA2, DUSP26, ECEL1, EFHD1, EHBP1, ELAVL3, EPB41L4B, EPHA7, ERICH1, EXPH5, GALNTL6, GJC1, GPAT3, GPR37, GPR88, GREB1L, GRID2, HACD1, HCN1, HOXB3, HOXB4, HOXB5, HOXB6, HPSE, INPP4B, ITGA6, ITPR3, JAM2, KCND2, KIF12, KREMEN1, L3MBTL4, LAMA5, LONRF2, LPAR3, LPL, LRRTM1, LSAMP, LTBP2, MINAR1, MTUS1, MYOM2, NDNF, NDRG2, OGDHL, OLFML2B, OTX1, PAH, PAIP2B, PAQR5, PCDH7, PDE4C, PDZD4, PENK, PGF, PIMREG, PITX3, PLAG1, PLPPR5, POU2AF3, PPP1R16B, PPP1R9A, PRKG1, PRRX1, PTGER3, PTPRZ1, QRFPR, RAB6D, RAD21L1, RAI14, RAMP2, RBPMS2, RIMS1, SAMD5, SIX3, SLC2A8, SLC35D3, SLC35F3, SLC4A4, SLIT2, SYT17, TCF4, TCF7L1, THSD1, TMEM200B, TNFRSF11B, UNC79, VGLL3, WNT9A, WWTR1, ZNF385B, ZNF385D

Column: 41467_2022_33558_MOESM6_ESM.xlsx-Macrophage-M_tb_infection-Unnamed_5
Caption: cells during differentiation and infection (Fig. 1f and Supplementary Fig. 1g and Supplementary Data **3**)  Supplementary Dataset 3
Genes (118): ADAMTS1, ADAMTS5, ALDH1A3, ALOX5, ANO7, ANTXR1, ARHGEF40, ARK2C, ASCL1, ATP5MC2, BRD3, C12orf42, C2CD4A, C6orf141, CABLES1, CBLN1, CCN1, CHCHD7, CHN2, CHRM3, CNIH3, CNTN4, COCH, COL4A3, COL4A4, COLGALT2, CPNE5, CPVL, CTNNA2, DUSP26, ECEL1, EFHD1, EHBP1, ELAVL3, EPB41L4B, EPHA7, ERICH1, EXPH5, GALNTL6, GJC1, GPR37, GPR88, GREB1L, GRID2, HACD1, HCN1, HOXB3, HOXB4, HOXB5, HOXB6, HPSE, INPP4B, ITGA6, ITPR3, JAM2, KCND2, KIF12, KREMEN1, L3MBTL4, LAMA5, LONRF2, LPAR3, LPL, LRRTM1, LSAMP, LTBP2, MINAR1, MTUS1, MYOM2, NDNF, NDRG2, OGDHL, OLFML2B, OTX1, PAH, PAIP2B, PAQR5, PCDH7, PDE4C, PDZD4, PENK, PGF, PIMREG, PITX3, PLAG1, PLPPR5, POU2AF3, PPP1R16B, PPP1R9A, PRKG1, PRRX1, PTGER3, PTPRZ1, QRFPR, RAD21L1, RAI14, RAMP2, RBPMS2, RIMS1, SAMD5, SIX3, SLC2A8, SLC35D3, SLC35F3, SLC4A4, SLIT2, SYT17, TCF4, TCF7L1, THSD1, TMEM200B, TNFRSF11B, UNC79, VGLL3, WNT9A, WWTR1, ZNF385B, ZNF385D

Column: 41467_2022_33558_MOESM6_ESM.xlsx-Macrophage-M_tb_infection-Bivalent_to_Repress; 41467_2022_33558_MOESM6_ESM.xlsx-Macrophage-M_tb_infection-Unnamed_9
Caption: cells during differentiation and infection (Fig. 1f and Supplementary Fig. 1g and Supplementary Data **3**)  Supplementary Dataset 3
Genes (138): AKAP12, ALOX12B, ALOX15, ALOXE3, AMER2, ANO4, ARVCF, ASIC1, ATP1A3, ATP1B2, BARHL1, CACNG4, CATSPERZ, CCDC74B, CDH8, CELF5, CGB7, CHKB, CHRNB2, CLEC2L, CLP1, COL1A1, COL26A1, COL4A1, COL4A2, COMP, CPLX1, CRABP2, CRH, DCHS1, DHDH, DMPK, DPF1, DUSP9, EDN1, EPS8L1, EPS8L2, FAM107A, FAM131C, FOXL1, GAL3ST4, GNG8, GON4L, GPC1, GPR143, GPR148, GRM4, HAND1, HAP1, HAPLN2, HBM, HES3, HOXB8, HPCA, HPCAL4, HTRA3, IGF2, IGFL4, IL11, IRX4, ISLR2, KCNN1, KCTD19, KLK15, KLK4, LBH, LBX1, LGMN, LHFPL5, LILRB1, LILRB2, LMTK1, LRRC36, LRRFIP1, MAPK8IP2, MID1, MOCS1, MUC3A, NELL1, NEUROG1, NHLRC1, NHSL2, NPHS1, NPR1, NPTX2, NTF4, OLIG3, OSR1, OTOP2, OXTR, PALLD, PAX6, PDE9A, PDGFRA, PDX1, PLEKHG5, POMC, POU2F2, PPIE, PRDM14, PTPRN2, PVALEF, RASGEF1A, RASGRF1, RDH13, RGS9, ROPN1, RTL5, RUNDC3A, S1PR1, SCNN1G, SFRP2, SFRP5, SHISA7, SHROOM2, SLC47A1, SMARCD3, SPEG, STMND1, SULT4A1, SYP, SYT11, SYT12, SYT5, TBXT, TCF20, TMEM151B, TMEM59L, TNFRSF13C, UNC13A, USH1G, VSNL1, VWCE, WFS1, WNT1, WNT3A, WNT5B, YPEL4
